Gene lists read by software from the paper's tables and supplementary files (Rummagene). Names were converted to human gene symbols, whatever the organism studied; row order is not kept.

Genes (62): GPHN, POLR1A, FGR, PSMD1, IL17F, P2RY14, CCDC106, FXR2, S1PR3, DNASE1L1, PELI2, B3GALNT1, GEN1, HMGCR, GDF15, SIGLEC16, UBXN8, TTPAL, C2, MAN1B1, G6PC1, CSRNP2, TIGIT, SGPP2, ALDH1B1, DGAT2, ENO3, TAGLN, IFNAR2, CENPQ, SBNO1, DYNLL1, SERPINB7, TMEM163, ACAA1, ALG10, GAGE12C, AKIRIN2, NUP205, PSME3, CASP3, PIM3, CHORDC1, SF1, CARM1, IMPDH1, IL24, GPER1, IFNG, ING5, PSPC1, DACT1, HDHD5, ZNF467, BCKDHA, GPAM, HLA-B, SGCB, MARK2, MOB3A, RNASET2, MYBBP1A
Column: Table_1.XLSX-Sheet1-ILMN_Gene
Caption: and Transgelin (TAGLN). The full list of significantly differentially expressed genes is provided in **Supplementary Table 1**  List of significantly differentially expressed genes in good vs. poor MGIA controllers. Samples were taken from the BCG-vaccinated group (Group C) from Study 2. Full transcriptomic and MGIA data was available from n = 10 volunteers, which were classified dichotomously as “good” or “poor” controllers defined as having MGIA mycobacterial growth ratio values below or above the group median, respectively, at day of infection. Gene expression profiles of PBMC taken at 2 weeks post-infection were analyzed using a 2 × 2 factorial design with the interaction term (BCG stimulated − unstimulated PBMC for good MGIA controllers) vs. (BCG stimulated − unstimulated PBMC for poor MGIA controllers). Eighty-two differentially expressed genes were identified (p < 0.01 and log FC > 0.5) and are shown ranked by p-value  Click here for additional data file

Paper: PMC6968127
